Paper: PMC10338720
Source: Rummagene, which extracts columns of genes from supplementary tables. Genes are given as human symbols even where the study used another organism, and not in the table's order.

Column: 10.1177_11795549231180840.pdf-4-HGENE
Genes (28): AFAP1, AKAP13, ARHGEF25, CD74, CEL, EML4, EPHB2, ETV6, FAT1, IRF2BP2, LMNA, LYN, MPRIP, NFASC, NTRK1, NTRK2, NTRK3, PAN3, RBPMS, RPL7A, SPTAN1, SQSTM1, SSBP2, TFG, TPM3, TRIM24, VPS18, ZBTB7B

Column: 10.1177_11795549231180840.pdf-4-TGENE
Genes (12): ACTR8, AFAP1, ETV6, LAP3, LOXL2, NTRK1, NTRK2, NTRK3, PEAK1, RASEF, RBPMS, SLC8B1
